Paper: PMC7115095
Gene lists read by software from the paper's tables and supplementary files (Rummagene). Names were converted to human gene symbols, whatever the organism studied; row order is not kept.

Column: 12974_2020_1774_MOESM10_ESM.xlsx-STEM_up_m-gene_name
Caption: gene sets that showed dynamic changes over time (Fig. 2e, f and Additional file **10**)  Additional file 10. STEM analysis of 5 time points WT microglia and astrocytes and the FPKM expression of genes
Genes (94): TSPAN17, CKAP2L, CASTOR1, CLN3, REEP4, DNPH1, CEP43, EIF4A2, GNB4, RABGGTA, BATF, ARL5C, CHEK2, NAPRT, CLEC7A, PIAS1, MCOLN1, SLC25A38, TGIF1, BRD3, POMC, AFDN, CLK4, CSRNP1, CDKN1A, TNFAIP2, MEAF6, SMC2, HPCAL1, BCL3, SOX4, FBXW4, NCKIPSD, PLK3, MLPH, ACD, STX5, MAP2K5, GCNT2, KCNA3, SMS, NFKBIZ, GSAP, ILDR2, PTCHD1, NFIX, PIGQ, CCNY, GDF15, PCBP3, RALBP1, KRT10, HCAR2, ADGRG5, USF2, WSCD1, WDR46, UBE2J1, RASSF3, DXO, MCL1, RPAIN, GPT, TEX30, FRRS1, DNAJC25, RP9, CLK1, SRSF7, ADSS1, RTF1, SLC36A2, NUAK2, CD22, MAGEH1, CASP4, MYMK, FOS, USP3, TNFSF8, ARL11, STXBP2, ARHGEF39, ARFRP1, SURF2, SFXN4, BBC3, ZCWPW1, RGS14, TNFRSF12A, CTU2, DUSP1, TAGLN2, NAALAD2

Column: 12974_2020_1774_MOESM10_ESM.xlsx-STEM_down_m-gene_name
Genes (85): SMARCAL1, EEF2K, C1RL, XYLT2, GOLM1, B3GLCT, DNM2, HK3, RAB3IL1, DBT, CSF1R, GPAM, SCAMP5, NT5DC1, NCOA5, PHF7, LMAN1, HNRNPL, FAM110A, CSNK1G2, CFH, LRRC47, TLR7, EPRS1, ENG, ZBTB25, ABHD17B, SMOX, DAZAP1, ADAM15, COG2, ZDHHC5, AGPAT3, NCF1, ATG14, NID2, ADTRP, TMEM64, VPS52, RP2, NOL6, CYTH4, TGFB1, SEMA6D, SHB, PIGT, GPR155, CLSTN1, CARS1, RASSF2, SLC25A13, SNX14, CRKL, KCNK12, MPEG1, EVL, SIRPA, PLP1, TMEM106B, LFNG, ACSS1, PIK3AP1, AP3M2, TAP2, BPNT2, GGTA1, EMC1, SNN, SMO, TLR6, HNRNPU, TAB1, MANEA, DTX4, ABCD1, FZD7, RASGRP3, SPARC, SPRED1, RAB8B, GALNT4, PPP1R3B, TWSG1, SELPLG, CX3CR1

Column: 12974_2020_1774_MOESM10_ESM.xlsx-STEM_up_a-gene_name
Genes (120): OLFML2B, HDGFL3, PIK3R2, RBPMS2, TMEM238, MAP2K2, PECR, SLC25A48, RAB3IL1, EIF3F, SQSTM1, PLEKHB1, RSRC1, IYD, MT-CO3, TUBB4A, SNCA, LEFTY1, TMEM41A, PLA1A, MTHFD2, ARSA, PIP4K2A, QDPR, TSPYL2, PDLIM1, CMAS, CCDC136, LITAF, SETD6, VAMP2, EMC10, ATF3, PINK1, TSLIG3B, SNRNP35, DBNDD2, CTHRC1, PCBP4, COBL, NAGPA, PPP1R15A, KIFAP3, RNF5, APOD, LARP6, RASL11A, ATF4, VDAC1, PRSS41, HIGD1B, KCTD13, CLN3, PACSIN1, LRMDA, CCDC13, SHISA4, DCLK3, SOCS3, DUSP15, FOS, C1QTNF2, SDE2, EIF2B4, NBL1, KPTN, NCK2, FAM50A, EMD, LLPH, KLHDC8A, PRXL2B, RPUSD1, SNX22, RRP36, CDK5, ZMAT2, SFT2D3, PCIF1, SELENOM, DCDC2, FXYD7, SEBOX, FOXS1, CDIP1, EGR1, RYK, RHOG, GOLT1B, ITGB5, PLBD2, PCSK1N, POU3F1, TMEM161A, COXFA4L2, TMEM59L, GATM, OTUB1, FLYWCH1, NR1H3, MECR, ERRFI1, SCOC, TEX264, PCOLCE2, SNX8, NEU1, COL9A3, RASL11B, CLRN2, CYGB, WTAP, C4B, MOB2, SLC16A11, MYL9, ARL5C, MID1IP1, COX4I2, WBP2

Column: 12974_2020_1774_MOESM10_ESM.xlsx-STEM_down_a-gene_name
Genes (177): PHF6, SPATS2, TPM3, RNF19A, EVL, DAB2, PUS10, LRRTM2, PPP1CB, DIPK1A, NDC80, TSPAN12, CTNNB1, ERAP1, RALB, CASP6, EXOC6, VPS52, ANKRD40, MMD, ADAM17, EEPD1, MASP1, POGLUT3, TFRC, CYFIP1, HK1, OLIG2, MARVELD2, NREP, EXOC5, IFIT1, PROS1, CTSC, ABTB2, PCDHGC3, DNAJC10, TAF5L, SPOCK1, UBQLN1, CDCA7, ARPC2, PITPNA, ALDH18A1, IRGM, SNAP23, GPBP1, BMAL1, LRRN3, LMF2, CDADC1, LPAR6, UHRF1, CTNNA1, KBTBD2, ARHGEF19, PPIC, SPATA6, DRAM2, HPRT1, TPD52L1, IRF7, UBLCP1, CCNA2, LIPA, RPRD1A, LRRC49, ALDH9A1, VIM, SMYD2, ZBTB14, PLS3, COCH, ISG20, SLC25A32, UAP1, NCAPH, BMI1, EFNB1, SLC22A5, ANO6, MTPAP, EVI5, CACHD1, XPOT, MAOA, PAK1IP1, ELAVL1, SKA2, CAPN2, NCKAP1, MYCL, BECN1, RAP1GDS1, AP3S1, TMEM123, MTA2, RAB11A, CDK17, ATOSA, HMGCR, LSM14A, STAM2, NRM, TAX1BP3, DLX1, TMPO, CD83, TRAPPC11, FUT8, TOP2A, MINDY1, SLC31A1, PSKH1, PGM1, MOB1A, ZBTB25, MALL, KLHL5, ACTR3, UBE2L6, DPF2, SLC10A3, SPIN1, ATP2A2, HNRNPF, ABRACL, VPS37B, HGS, GOLM1, PRKAB1, ZSWIM4, HIF1A, RANBP6, STX12, ELMOD2, CKAP2L, CMTM6, CENPA, DR1, SLC16A1, TCIRG1, TDG, RCOR2, ACOT9, FAF1, DNTTIP2, CAPRIN1, INTS14, IFI44, RTP4, CDKN2C, LHFPL2, CSTF2, GPD2, CAV2, TLL2, MARK3, SH3BGRL, DLX2, NEDD1, RHOT1, ASCL1, RRAS2, CCNG2, PLK1, HBP1, YTHDF3, PITPNB, MOXD1, NOL10, XPNPEP1, PRKCI, USP8, CSNK1G3, AZIN1, DUSP22
